Paper: PMC10862694 (part 2 of 2)
Gene lists read by software from the paper's tables and supplementary files (Rummagene). Names were converted to human gene symbols, whatever the organism studied; row order is not kept.

Column: media-1.xlsx-OV3_KDvsOV3_CTR_deg_all-gene_name
Genes (2269): MDH1, CCDC34, TRPT1, GAB2, SEMA3C, CAPN5, S100A3, CYS1, DOC2B, SLC7A1, DHRS2, SLC2A4RG, KLF2, BPIFB4, ELOB, PDE8A, GOLGA8B, MCFD2, SATB2, RPL14, UNC80, DNAI7, LIN7C, TXN2, EPN2, STMN3, FYN, CAMTA1, NDUFS6, SLC9A3, COL7A1, GSAP, TRAPPC10, ZNF763, ID4, TNFRSF12A, TMEM231, DLG5, AMN1, RACGAP1, BNC2, HS3ST6, ROMO1, TOX2, BUD23, LOXL2, ATP7B, ST6GALNAC2, LINGO1, FAM3C, BEAN1, DDIT3, WWTR1, KIF26B, KPNA3, PIGU, KLK6, NMI, CTSL, PLEKHG4B, CHRNB1, AR, RIOX2, TMEM208, CHTOP, PTPRK, PTPRM, UBXN6, SRA1, ZFP82, FGF9, TMEM71, SENP5, PRUNE2, MYCBP2, EMID1, KIAA2013, RTCB, MIF4GD, AHI1, SLC35B4, CELSR1, PIPOX, RNF141, ALDH18A1, MTCL2, MOV10L1, PCNX2, TP53BP2, C10orf67, PAK3, WDR62, MCOLN3, KIF5B, RABAC1, HOXA10, GPR37, STYXL1, PRSS35, SLIT2, MPV17L2, COMMD7, RDH11, ALG8, KIFC1, KIF1B, PI4K2B, H4C5, SHMT2, TSPAN7, GSDMC, CARNMT1, NUDT16L1, GOT1, JMY, WTIP, RASAL2, CYSRT1, NECAB1, HACD4, IGFBP4, ATP5PF, MT-CYB, QNG1, BAK1, GET1, BEX2, SERPINH1, JAG2, NOVA2, CHID1, UBIAD1, PSMG3, PAQR7, ARHGAP21, VPS18, DNM3, CLIP4, USP11, PLAGL2, LOC102724023, SPOCD1, DHX35, SLC44A2, IFRD1, TTK, BASP1, CRPPA, FAM20A, CIRSR, TMEM205, EDEM1, LNPEP, CYRIA, GAS6, ALDH1B1, MTA3, TMEM169, RASSF10, ATF5, OAZ1, RYR2, SSR2, HEY2, SAMD4A, ZNF506, PIGP, NIFK, RRP1, IFT70A, SMARCD1, CENPF, PLA2G12A, CYCS, FZD7, HAUS6, TOMM40, ADAMTS8, ENOX1, ATP1B1, H2BC5, NRROS, ACVR1B, SEL1L, FAM186B, CTDSPL, C11orf71, USP7, TENM1, PRX, MIX23, PCK2, NTN4, RIGI, HEYL, SEPHS1, ARFGEF2, PRICKLE1, IFI44L, VIT, CDKN1A, EIF1, COL5A1, HLA-DMA, SMG7, FOLR1, CMTM7, VWA2, SHANK3, DSC2, TMEM128, FUT8, OSGEP, MLLT11, PCDHGA2, ERO1B, ZP3, NDUFS8, FGF21, GPR180, RAB5B, TMEM240, TMCO4, FAM181B, H3C6, ACTL6A, GABARAPL1, NDUFA3, CAPS, MYCL, EVA1B, RAB11FIP4, PYCR1, PCDH1, CAPNS1, NXPH4, BRME1, TADA2B, TPI1, NUDT19, PSPH, MACROD1, TIPARP, EPS8L2, ISCU, CPSF4, HOXD8, HES1, ZBED4, UBXN1, TM7SF2, ECH1, LRRC23, ANKH, ARHGAP45, SHROOM3, DHFR, NME7, APBB2, LONP1, CHODL, MUC4, SETD7, PPDPF, GPX4, HID1, PRXL2B, TMA7, DGLUCY, VIM, COQ4, CCT7, ZNF750, MKI67, GALE, LURAP1L, EIF4B, SACM1L, GSS, ZNF436, SHOC2, MZT2A, TUBGCP6, LSM10, LIX1, MEGF9, SGO2, FAM169A, LEPROT, HEG1, PPP1R14C, ZNHIT2, FOXG1, CORO1A, TMEM223, CALD1, CHL1, TGIF2, TBC1D25, MTAP, CAND2, IFI35, SCCPDH, PPM1J, AMY2B, CRKL, SIAH3, DMGDH, PIP5K1C, RFXANK, FIGNL1, ARL4C, ZDHHC24, INPP1, SYTL1, CHFR, NBDY, ZNF780B, COL5A2, CBFB, IL18R1, RFLNB, FEM1B, SH2B2, ANKRD36, SLC26A7, PTPN14, SAR1A, ACTR3B, SEMA7A, RAB15, PVR, MYSM1, EPHA3, MAPK3, TCF7, PEX10, C17orf58, FOXL2, TRIO, ZMIZ2, CSTF2T, RUNX1, GBP4, HDAC3, CFD, CAB39, USP25, ARNT2, TSPAN11, DENND5A, ATP5F1A, TMEM178B, RAB3GAP2, CD151, RAB39B, PTGFRN, SLC15A3, GPX3, PTEN, EPM2AIP1, PSAT1, DTYMK, EPCAM, CDA, ARID5A, CERCAM, WARS1, RTL6, BTN3A3, PARP12, AMOTL1, NDUFB10, CALCA, ATP12A, SQSTM1, DGKH, UQCRFS1, ADH7, PPA1, AKAP6, DNAJC15, GNB1L, ELAVL1, SCD5, RHBDD1, MRPL11, ACYP1, CYRIB, ETS2, RPL9, NR5A1, RGS5, CUX1, CCDC97, CYC1, BRI3BP, NCOA3, NID2, TGIF1, TMX2, CAP2, FCGR1A, ZNF853, VMA21, CLIC5, PDLIM5, MRPS35, DLL3, ARL13B, RAB5IF, ATP5F1D, CREB5, PIGT, ALDOC, TMC6, ATP9B, RC3H1, CYP4X1, KIAA1191, HS3ST5, ZNF117, PIERCE1, EPHA2, CLMN, SHMT1, ADGRV1, THRB, PLCD4, HECW2, SLC16A8, PLEKHG4, KIF20A, FOXJ1, SLCO5A1, OTUD1, VPS72, SMAGP, FBXO41, CEBPB, TRPS1, KIF24, USP49, PEX19, APOE, RCBTB1, COL4A2, RXRA, EIF1B, CDS1, PDSS2, SIX1, TUBA1A, CPM, NPR1, CATSPERT, TMEFF1, MDM4, RFT1, ABI1, HARS2, SEC24D, ZNF469, ATP5MF, RERGL, CCDC33, KIT, PGM1, TMEM179B, DUSP16, TOX4, KCTD15, MAGED2, IVNS1ABP, YWHAB, LSM7, SHOX2, ISM1, ARHGDIG, KDR, SLC50A1, NEUROG2, XDH, PCLAF, LRP2, ABCA7, HLA-DPA1, ENTPD6, AFG3L2, LTB4R, ELAVL2, H4C2, GPR85, PPA2, VDR, LYPLAL1, NCKAP5L, GNAS, TPBG, RGCC, DSE, PODXL, SEL1L3, SLC41A2, KCNJ13, VANGL1, PLCD3, MRPL44, ME3, TMEM129, ZNF793, MGP, MYCN, CIAO2B, RBPJ, HLA-DPB1, ZNF687, URM1, GPD1L, PRMT1, UPP1, RALGPS1, LDB2, RORC, PI16, CFAP20, RASSF8, NUP133, PHPT1, POLR3B, TMEM102, TXNL4A, SPINT1, EIF2S3, RASAL1, GTF2A1, TBCA, EVA1A, MDM2, DCUN1D2, TBC1D31, NEK6, SGSM3, UTP6, PDXDC1, HOXB9, REC8, NECTIN1, TUBB2B, TMCC3, LY6E, TBCB, CARD19, RNF126, CDON, LIMK2, STT3B, CABCOCO1, GAMT, SBF2, SNRNP40, TMEM100, RAMACL, PHAX, NR1H2, MAP1LC3B2, TRIM8, FADS3, ACSL5, CDKN2C, IFT22, ZNF700, ISOC1, ZFP62, PLEKHB2, DYNC2H1, RFTN1, SERINC3, CRIP2, GPR27, SH3BGRL2, NADK2, UNC93A, UQCRQ, TGOLN2, FTO, MSN, POR, UBAP2L, H2AX, PKIG, BTBD3, DUSP22, ANTXR2, TOM1L2, ZNF124, XPR1, CISD1, ECHDC1, SLC25A4, PRKCQ, ATG9A, SPAG17, SORBS2, TUBB2A, TMED9, DCN, UCKL1, DYNLRB1, TBC1D3E, ZBTB44, KYAT3, ATF4, AQP1, VPS54, HINT3, MLKL, C15orf61, WDTC1, SOST, LARGE2, TAF8, PDE4DIP, ZC3HAV1, PSMD10, CDC37L1, FTSJ1, TGS1, PLPPR3, ANKRD29, CNTN1, NCAM1, SLC4A4, CDKN2B, TANC2, PREX2, MEIOB, TMEM161A, RSAD1, RIOK2, EXO1, KLHDC3, ABCC3, OCLN, MED31, ALDH2, ELK4, LRIG1, LMAN1, TMEM50B, TEAD1, FGF12, SPATS2L, CACNA2D2, UBAP1, ARSJ, MEGF6, EIPR1, ZCCHC8, VTCN1, TRO, FOXK1, FIZ1, CCDC138, ZNF671, FBXO28, CLTA, PGLS, BID, DRC10, CDC123, COX18, YWHAG, PCDHA11, ESYT2, BORCS8, KIF14, ATP6V0B, UBE2Q2, YME1L1, H2AZ2, LMLN, CCDC18, PGBD2, ZNF541, TPM4, RTL8C, HYOU1, BEX4, SATB1, H2AC11, H1-0, DHODH, KIF25, KY, MORC2, PSD3, TMEM33, RPEL1, SDHB, PI4KB, ZGPAT, CPNE1, CNDP2, GNB2, AGAP4, ENTPD2, RYBP, CYBRD1, LHFPL6, ABCA1, DDIT4, DNTTIP2, FAM43A, UTP23, SELENOP, ZNF587, ST6GAL2, ADGRF1, ENTREP1, MBTPS2, RANBP17, WDR1, CD24, CTH, INAVA, RNF180, ATL2, EIF4H, RUVBL1, UBALD2, CHLSN, SSR3, TNNT1, SLC38A4, PLEKHB1, SS18, TRIM67, CYB5R2, KIAA0040, SLC25A40, GNAL, NDUFB11, GPI, WWC2, MPL, SNX1, ZNF426, KIF18B, ARHGAP11A, TSPAN12, THOP1, MAPK9, NPTXR, HIP1R, OPA3, PDE4D, USF2, DLD, CGRRF1, RASSF2, POLR2J3, ENSA, TINAGL1, CD37, PLAG1, EFEMP1, CKAP4, RNF115, PDHX, MBTPS1, ADAMTSL4, TFEB, WRN, IDH1, EPB41L2, HMGCR, USP18, AADAC, PDZK1IP1, ACTR1B, KLHDC2, TMBIM6, PDLIM7, PRUNE1, XKR4, IQGAP3, ERP29, HACD2, CTSE, SAMD5, CYFIP1, ANPEP, CHST2, TNFRSF11B, AMN, DRAP1, ATP11A, IFNGR1, MCUB, NCOA2, PFDN4, ADAMTS12, CTSZ, TCEA3, DHCR24, EXOSC6, SIRPA, DOCK10, TPR, MLC1, CLSPN, CHSY1, PARP8, GMPR, C3, FKBP4, LGALS9, MSH3, GSTA2, CACNB1, VEGFA, EFCAB3, PATZ1, PXMP2, OPRK1, MED24, PHLDA3, SH3BP2, SMIM14, CARS1, ARHGAP23, PSMD4, JRK, DLGAP3, KCNK2, ARHGAP18, FREM2, DCAF12L2, GTF2IRD2, CUEDC2, HOMEZ, EIF6, VWDE, FOXA2, TMEM64, RGS6, AGFG1, BCAR1, PELI1, ZBTB6, POLR1E, UBE2L6, RHBDD2, MYL6, COL11A1, MIB2, CILP, METTL26, SMAP2, TIMM10, MELK, DCAF12L1, FYTTD1, NPR2, APLP1, RASL10B, TIMM13, PPP2CA, HES2, H2AJ, SLC51A, LGALS7B, NME3, CIB2, HES4, WNT6, BRD10, PDE1C, PROM2, ANTKMT, HEMK1, EHD2, APOBEC3F, GLB1L, ANGPT4, CLCN3, SNTB1, NOMO3, SYNE4, PLEKHG2, PROSER1, SLPI, KNSTRN, DNAJC6, LRP12, UBE2S, CA12, SLC30A9, DBNL, EPS8L1, POLR3K, NICOL1, ZNF229, KCNIP1, FLOT1, MCOLN1, TACR1, CIITA, CRLF3, RNF135, C11orf16, SPTSSB, ITPKB, STXBP2, NDUFV1, SERPINA5, TMF1, HAGH, RAB18, BRSK1, NLGN4X, CDIPT, STXBP6, SDCBP, SRI, ASRGL1, RTN1, RAP1GAP, PORCN, MTHFD2L, EPB41L4A, CAPN6, ACTG1, YIF1A, GRK3, ANKRD36C, ISL1, COPA, SPTLC3, BLOC1S6, SCARB2, AIMP1, ITPA, SETD3, WDR77, PSMF1, ELMO1, HERPUD1, DYNLL2, POLR3D, SLC6A6, ZACN, OTULINL, NRCAM, STUB1, RBSN, RHOBTB2, POU5F1, RCC2, B4GALT6, SPOCK2, GATD3, ZNF860, YOD1, ABRAXAS1, B3GNT5, SSC5D, FTSJ3, KIF13A, RNF182, STEAP1, MYOT, NBL1, PRDX3, BEX1, C2CD4C, RPS18, SUMF2, KIAA0319, NUBP2, SRSF8, STC2, TRIM52, FGFR1, MEGF8, PHKA1, YIPF2, SFTPD, MAP2K4, CLIC4, FER1L6, FBXW9, PCTP, PLA2G4A, EHD4, CCM2, AARS1, YARS1, SPON2, HPN, KCNIP3, MALT1, SLC2A12, GSTP1, FBXO17, FAM3A, TSHR, APCDD1, ARHGAP1, RIPPLY3, TULP4, INPP5F, ISL2, PLCL1, DCXR, JAKMIP2, ETHE1, OPLAH, PRR15L, SQOR, BOC, DDX41, EXOC6, SYF2, HDGFL3, SMPD1, LRRC4B, PRKAR2A, TPM2, NOTCH2, MAPK6, GPCPD1, ATP9A, NT5E, IL1RAP, POLR2A, H3-3B, REPIN1, FASTKD5, IGFBP5, METTL13, CPNE8, ZBTB47, SCEL, PTTG1IP, INPP4A, EMD, MICA, SLC25A11, DIS3L, SNX33, BCAM, KIAA1671, TRAK2, RSAD2, ADM, MGAM2, SFXN3, TUB, ESPN, HSD17B1, MPP7, SACK1B, PINK1, ULBP1, CFAP77, GJA1, SLC75A1, SAMD9, TIGD1, DIMT1, TIAM1, GADD45A, TMEM130, ATP2C2, MYDGF, CACNB3, RBCK1, KLHL5, ITGB6, OAS2, GSK3A, TRIM34, SLC25A20, IFITM3, CPNE4, BCL2L1, OPRPN, DNPEP, SMIM10L2A, HCFC1R1, C1QTNF4, CMTM8, LYPD1, CAPN14, NBR1, SSX2B, FBRSL1, TRIM17, B3GNT9, DYRK3, SEMA5B, ZNF718, TGFBR3, THSD4, PLPP2, TXNRD1, TMCO1, RP1, KDM3B, PARD3, SESN3, NDUFC1, N4BP2, CKAP5, NCSTN, MICB, FNDC4, ADCK1, POGZ, FCHO1, PIN1, ZIK1, HORMAD1, SAMD12, PRDX5, KBTBD11, PDE9A, TSR3, KRT8, SGPP1, XBP1, SOBP, ANKRD34B, SINHCAF, MTM1, SLC1A4, SCARB1, PCF11, MYRF, PI15, TUT7, FKBP11, NFASC, ASNS, REV3L, ST6GALNAC1, KDM1A, CD58, BRAT1, CEBPZ, PRTG, ST8SIA1, SCUBE2, ALKBH7, LIPT2, AGPS, TEKT2, UBAC1, DFFA, NFU1, CCDC8, GRIN2A, UQCR11, INSR, CLDN23, TCTN1, ATF3, TTYH3, TNKS, GABPB2, CHCHD2, GFOD1, F8, PHB2, NDUFAF3, CPED1, SPRYD3, NECTIN2, PNMA8A, UBQLNL, SOWAHA, DHDDS, GLI3, C2CD2, EEF2KMT, ZNF48, GDAP1L1, BCAP29, GLDC, P3H2, WDR13, CYP2S1, PCK1, COMMD10, REL, TERF2, ABCG1, NDUFAF4, TIMM17B, MIDN, KRT18, RASSF7, L3MBTL1, FBXO11, RAD23A, TSR2, C11orf52, PLSCR1, SENP3, NUSAP1, C6orf141, AK4, METTL25, SLC25A33, TMEM59, SLC25A10, C6orf132, MRPL41, SMIM13, TCFL5, COX6A1, BMPR1B, ECI1, OCIAD1, ESPL1, SNRNP27, ANO5, XPO6, TNFAIP2, PTPRU, POLR1B, RNF215, KLK11, PPIA, NIPSNAP2, MAPRE3, CMTM3, MLF1, DST, TRPM8, XRCC1, SLC25A39, ROCK2, TECR, ELOVL4, KLK7, HEY1, PHF8, KLF6, BCL11A, PPP6R2, TTC17, SLBP, PI3, TIMM44, SEPHS2, COL8A1, RABGAP1, MAPK13, ATP5MC3, SLC3A2, CROCC, KIF23, TAF1A, JAG1, CNNM2, FTL, B3GALNT2, ARHGEF26, CHCHD7, MBOAT1, MGAT5B, OTOGL, RILPL1, KRT17, FAABTP, TMED1, CCDC181, CEMIP, UACA, TTC8, TSPAN9, COL28A1, SACK1D, AKR1C3, LRP4, NEMP2, PPP1R3B, NSUN6, PTPN1, AMOTL2, SLC35A3, ROBO2, ALDH5A1, CSAD, SCN4A, ZNF667, GINS3, GRIN2B, RAB6A, ALDH1A1, CADM1, ERGIC3, LMX1B, MTMR10, HNRNPUL2, PTPN3, EIF3A, CDH1, MAP2K7, SORL1, PPP1R16B, PLXNB2, FAM171B, ZNF503, SH2D6, SLC16A2, MCMDC2, SLC31A1, SPG11, PRXL2A, CMTM4, BCL9L, PSME3IP1, HS6ST1, KRT75, CCNB1IP1, KANK4, MEF2B, HOXA13, G6PD, UBE2K, ARF6, ANXA3, HLA-DRA, MUC15, SSH3, NSFL1C, ARHGEF19, H2AC6, NKAP, SACK1F, VEGFC, KLK14, DUSP15, STRBP, C1orf210, EVI5L, ATP5ME, BTNL9, PDE7A, PTGR2, DGKQ, MXD3, ARHGAP6, ATP6V1H, CYB5A, TMEM141, COX8A, PLEKHA4, GLUD1, CCL2, LCN12, CTNNBL1, FAU, LDLRAD1, ALG10B, MFAP3L, PACS1, TLN1, KIF2C, JDP2, TARS2, AKR1B1, CUBN, CRYAB, EEIG2, MFAP1, DMAC2, PARP9, PITPNM1, NPAS3, BUB1B, PAFAH1B3, PARP4, COX6B1, SLC9D1, KCNK6, GUSB, WDR3, DYNLL1, TRIAP1, AHCYL2, TMEM198, TBC1D17, B9D1, CADM2, UGT8, RAB6B, LARP6, SPACDR, IL13RA1, SERINC2, GTPBP3, LTB, PHGDH, PLPPR2, SEMA6D, NUPR1, NUDT15, PPP2CB, SMC2, GPSM2, S100A2, TRAF3IP2, MCM4, GUCY1B1, SMIM20, POGLUT3, SLC16A1, TAFA5, SOX21, IL15RA, DNAAF3, TRAF5, ARHGAP9, HAX1, SSR1, GNB1, IFI27L2, CAMK2N1, PPP2R3C, ISOC2, COXFA4L2, BOD1, ALDH6A1, ERN1, SYNE2, MIDEAS, ASF1B, SOX4, AIF1L, TMOD1, KIF17, HYPK, SLC36A1, TEKTIP1, HJURP, PPP2R3A, PARG, LAT2, DRC11, ATF6, ULK2, FLNB, CHI3L1, IL11RA, TMEM216, LIAS, MEOX1, APOM, DNASE1L2, HES6, TRIB2, NDFIP1, GSN, CDC42SE1, PRR5L, RERE, UBE2D2, MCRIP2, FKBP5, TRPV6, COL27A1, CLDN12, PUSL1, LMBR1, RAD51D, SNAPIN, SLC35H1, PCSK1N, WBP2, SLITRK2, HRK, SPINT2, CAPRIN1, ADARB1, DHRSX, CCDC9B, HEXIM1, GRHL3, FBXO45, CLDN16, GRIPAP1, MRGBP, PRSS23, POU6F1, DLGAP1, MAST3, TUBGCP3, ALPL, ITM2C, UBE2E3, ADAMTSL3, HINT1, EIF2S2, ARK2N, TTC39B, POPDC1, MID1, ZNF721, EGR3, UTP11, CIMIP5, PLAA, CDH12, ABCB4, SPACA9, TBL3, ISG15, TMEM158, COX7C, MRPL21, CFAP44, IL32, APOA1, PRCC, LDOC1, CFAP99, SSTR2, TNRC18, HSPBP1, MIA2, CASP8AP2, PECR, ZNF614, KHDRBS3, INHBE, VPS37C, PNMA2, PTMA, PIK3R3, SESN2, DNM2, PIK3CD, CABIN1, ISYNA1, FKBP9, COX17, GNAI2, EPHX3, ZNF337, PDCD11, SPSB1, GEMIN7, GABBR2, UBXN10, BRINP1, SUN2, AGPAT3, HSD17B10, SCYL1, BDNF, COX5A, CREB3L4, TBCE, RSPH4A, USP8, NPFFR1, TBC1D14, OLFML2A, FAT4, CHMP2A, ICMT, MKRN2, DERL1, RIMS1, NRARP, AMFR, VHL, SLC39A7, MYEOV, PIK3C2B, NUP214, PRSS1, TMEM160, S100A9, CFAP418, AKAP17A, CCDC144A, CBX6, PEG10, NSUN5, DVL1, KIF3C, CEBPG, AQP5, CDC50B, BMP7, LHX1, CEP250, TMEM147, DOLPP1, CPT1A, CHCHD6, SDF4, MPZL1, ATXN10, SLC6A19, KCNJ4, STC1, JPT1, CHAC1, ADD3, RCN1, CNIH1, GDPD5, POLR2G, ENDOG, CAST, SLC2A6, USP24, GRIK2, SYT11, OBSCN, EXT2, NDUFS7, CRB2, PARD3B, CALCB, KDM5B, SDE2, COPZ1, CPPED1, SSUH2, ZC3HAV1L, LMO4, C1orf116, TMEM191B, KLK10, CAVIN2, CDYL2, ABI3BP, MOCS2, TNNC1, MLST8, COL26A1, PPP1R18, TMEM8B, CLGN, RNF181, VPS37D, DDAH1, WASHC2C, TREML1, CCDC51, SFRP1, TPPP3, AARD, SURF4, PYGB, EBP, ATRAID, ITGA2, DAP, KCTD1, MXRA7, STARD10, MYH9, THOC6, RAPSN, WDR70, CAMK4, ZNF345, TRANK1, NTHL1, CENPE, HGH1, NARS1, TLCD1, PROM1, HK2, UTRN, GTPBP2, DZIP3, THBS1, TRIB3, RPL7L1, C14orf132, GTF2E1, HSPA13, RUFY2, BLNK, FAM107A, ARL6IP1, PLAAT3, H2BC18, COPS6, PHF20, IFIT1, TMEM68, UBAP2, DPP4, XPOT, ANKRD52, LYPD6B, TRIM59, PLCH1, CYP4V2, CD320, ASIC1, GON4L, TMEM98, CMPK2, SNRPA, COX7A2, SLC7A11, ADORA1, LSM4, INA, GALM, NT5M, MGME1, ZFAND1, BMP1, BCAS4, GFPT1, PTGES2, TTI2, CD63, HMCN2, SLC43A1, CORO1B, RNF19B, ARL6IP6, OGFRL1, SPEG, AEBP1, ANAPC7, MRFAP1, ZNF491, STK10, ATP6V0A1, NSG1, CTDSP1, GPAT4, HMBS, NEK5, CD74, WNT10A, DENND2C, PPP1R9B, CCND1, CHRNB2, WNT2B, BNIP2, PEA15, REXO1, CTNNB1, SMC3, NDUFA2, LRRN1, KCNQ3, TEDC1, LENG8, NPDC1, FITM2, WDR48, ABHD2, SET, HMMR, CKS1B, PCDH9, ELL3, B3GALT2, USP12, CFL2, ABCD4, CNOT12, TNC, IFI44, FNDC10, STX19, BCL9, DHX9, KCNG1, TBC1D8, DDR2, NABP1, ICAM5, ANKFN1, EPHA10, ZNF546, RAB11FIP2, UCHL1, HOMER1, RIPOR1, OR7D4, FILIP1L, RBMS3, PIM1, EVA1C, JPT2, SLC68A1, RCE1, RD3, SLC1A5, SPDYE6, TRMT10B, NRSN2, KIF20B, NECTIN3, ARHGAP42, NDUFC2, ARHGAP12, EIF2B5, EIF3J, PPM1M, TSEN15, AFAP1L2, SEC23IP, RNF24, IRAG2, FAM111B, TC2N, MR1, ZNF385A, PNISR, CDR2L, DMRT3, IQCE, MTHFD2, UNC119B, TRAPPC6A, ZNF43, RTN3, CCL20, LZIC, AMMECR1, ELMO3, MX2, FAM13A, SOCS5, GYG1, C2orf42, TAGAP, MAOA, HIPK2, FHL1, RARRES2, RAPGEF5, ALKBH8, GBP3, TRAPPC3, ESRRA, WFIKKN1, KRT23, PFKL, ASPNAT, CTSB, CCL17, PSD4, MYOF, ID3, EMILIN2, NTPCR, C1QTNF2, KLHL8, NLRX1, LRRC75A, TDRD5, DGKD, CHST15, RHOT1, MRPS34, CCL28, SPARC, HMGCL, SYNC, EBF3, QKI, AGAP6, KLHL35, ABCA3, DTX3L, AUTS2, CD82, MKRN3, TMEM37, PEMT, IGSF10, SLC7A2, GBP1, BCL7B, ICE2, KATNAL1, TAPBP, TMEM50A, ATP5F1B, XKR6, SNAPC2, RCN2, IFIH1, CDCA2, CMKLR1, ALDH1L2, EXOSC3, TCEA2, IQANK1, PSMA7, IAH1, HEATR1, CEP95, PRKD3, USP40, KDELR1, VASN, FOXL2NB, CASP1, HOXA9, SECTM1, DUSP10, PPAT, COX5B, IFITM2, NRG1, DGAT1, PGRMC1, APOBEC3C, IL15, MYL9, F2R, CCDC25, B3GNT6, DDX49, RHOA, TFG, DHTKD1, OR2L13, GALK1, MMAB, STRADB, TMPRSS3, MTHFD1L, LTBP2, TGM2, INF2, CCDC167, BCAR3, PMAIP1, HSD17B14, COG4, RNF187, POLR2C, PYROXD2, RNF157, SLC67A1, IFI27, ZFP3, PRSS8, TTYH1, AMDHD1, DLAT, DMTN, MTERF4, LARP1B, NPFFR2, ITGB2, IL1R1, CRB3, ZNF354C, TLCD4, SERPINE2, CCDC3, TSC22D3, TNNI3, HSP90AA1, LYPD8, LRRK1, DLGAP4, TMEM79, DHRS3, SETDB1, NPY, CD81, CD2AP, CLK2, SLC25A1, MINDY1, CREB3L2, RFNG, SFT2D2, A1BG, NCOA4, ARF3, SEMA3B, EIF4EBP2, PGCKA1, FGFR1OP2, H4C8, KCNQ1, SLC12A2, ARMH3, NDUFB7, GLIS3, VWCE, CARD6, KLF15, WDR45, SLC4A10, UNC5B, AP2S1, CYP4F3, BNIPL, FKRP, CLDN1, MANEAL, NFX1, FREM1, CSF1, POGK, FAR1, PHF14, ALCAM, KLK8, TEK, AP3M2, FOXC1, TMED4, PPARD, NQO2, CALM1, NR1D2, WRNIP1, KYAT1, IYD, BLTP3A, WSCD2, GOLIM4, SLC2A1, THAP12, SLC16A14, ST8SIA4, FBXL18, OSBPL7, DDB1, ID2, ETV5, GHR, COL1A2, TXNDC16, C10orf95, YBX3, HEXIM2, TLE3, CITED4, EXOSC5, EIF4EBP1, PPIL6, SLC39A3, H2BC21, SPTB, LRRN4, KRT80, PSD2, CREBL2, TMTC2, PYGO1, TRAP1, ODAD4, USP31, SCRN3, MIS18A, BNIP3, SPC24, CRABP2, FOXB1, SGIP1, MAP1B, PGP, PPARGC1A, GBF1, CSGALNACT1, KIF4A, MTMR2, EDN2, CYTH3, LRPAP1, STRN4, DHX15, UQCRC1, BIN1, BOK, PGAP6, KIFC3, OTUD5, NFE2L1, PRKDC, FLRT2, ISCA2, SLC35A2, FOXP4, EME2, DORIP1, RHOU, SULF1, PURB, TPX2, LGALS3BP, SLC18A2, MLLT1, RAB28, FAM229B, COX7B, PQBP1, GREB1, ZC3H3, PLIN3, SLC4A7, PCSK7, DHRS9, PTMS, UQCR10, STK17A, SNAPC4, PUM3, GRM2, SCAND1, SHTN1, TMPRSS15, SMARCA2, TSC22D4, WT1, ADM2, SH3KBP1, RBM47, GSPT2, FUCA1, TRIM6, FBXO32, EIF4G2, KLK13, ULBP3, HELZ2, NPIPB4, METRN, ZSWIM4, SLC7A5, MCL1, ANOS1, DDA1, ABI2, IGF2BP3, SUPT5H, MAP1LC3B, NEXN, CACNA2D1, IARS1, PTP4A2, ATP10A, ZNF692, FTH1, BACE2, ATP13A2, COL23A1, GRAMD1B, MYD88, FADS1, GDAP1, NET1, CXXC5, SYT1, TOR1AIP2, LDB1, PHTF1, ARL3, PDXK, CAV2, HPS4, MN1, ZFX, NHERF1, NDP, H2BC12, PNRC1, CSF3R, FZD8, RHOB, OTUD4, CHN1, PTK2B, GNPAT, DNASE2, TLNRD1, AAMDC, ENOPH1, SOCS1, NF2, BEST1, ARL2, SYNPO2, KRT85, ST8SIA5, JOSD1, EFNA5, CHIA, DLGAP5, ZBTB5, STX16, BLACAT1, TBCEL, PTGER3, ERV3-1, C5, RHBDL3, GGH, HMGA1, GREM1, SDHA, HOOK3, GDF15, ZNF148, DNAJC11, MYLK, CTF1, OAS3, TMEM245, PTX3, ZNF556, TRAF4, CHPT1, ACO2, FUT9, GUCA2B, H2AC8, SLC16A7, TBC1D9B, NFIB, COL16A1, EAF1, INTS11, LOC102723475, ZNF358, TALDO1, FBN1, RASSF5, ZNF629, FADS2, ADRA2A, CCNL1, AKNA, PCDH15, ATXN7L2, MED27, GPT2, BCAT2, TAF10, MYO3B, HSPA9, FUZ, REX1BD, MED15, LHX9, HSPA6, TMEM260, INTS4, CHMP7
